Paper: PMC12591304
Source: Rummagene, which extracts columns of genes from supplementary tables. Genes are given as human symbols even where the study used another organism, and not in the table's order.

Column: MOL2-19-3120.nxml-Table_1-Unnamed_0
Genes (6): B2M, HMBS, SDHA, TBP, UBC, YWHAZ
